Paper: PMC10281867
Gene lists read by software from the paper's tables and supplementary files (Rummagene). Names were converted to human gene symbols, whatever the organism studied; row order is not kept.

Column: 41477_2023_1407_MOESM3_ESM.xlsx-Supplementary_Table_3-Unnamed_1
Caption: The Sol Genomics Network (SGN) database**2**  Supplementary Tables 2–10
Genes (33): RPS2, RPS3A, RPS26, RPS27, RPS14, RPS27A, RPS19, RPS20, RPS11, RPS8, FAU, RPS25, RPS12, RPS9, RACK1, RPS24, RPS13, RPS21, RPS5, RPS15A, RPS16, RPS23, RPS7, RPS6, RPS10, RPSA, RPS28, RPS4X, RPS3, RPS18, RPS17, RPS29, RPS15

Column: 41477_2023_1407_MOESM3_ESM.xlsx-Supplementary_Table_3-Unnamed_2
Caption: The Sol Genomics Network (SGN) database**2**  Supplementary Tables 2–10
Genes (19): RACK1, RPS17, RPS19, RPS5, RPS24, RPS16, RPS25, RPS23, RPS26, RPS20, FAU, RPS21, RPS13, RPS27, RPS18, RPS15A, RPS29, RPS28, RPS15

Column: 41477_2023_1407_MOESM3_ESM.xlsx-Supplementary_Table_4-Unnamed_1
Caption: The Sol Genomics Network (SGN) database**2**  Supplementary Tables 2–10
Genes (43): RPL12, RPL5, RPL37A, RPL36, RPLP0, RPL4, RPL41, RPL39, RPL38, RPL15, RPL10A, RPL24, RPL21, RPL31, RPL35, RPL18A, RPL13A, RPL27A, RPL7, RPL10, RPL11, RPL6, RPL18, RPL22, RPL19, RPL9, RPL17, RPL28, RPL35A, RPL36A, RPL30, RPL27, RPL13, RPL29, RPL8, RPL7A, RPL37, RPL34, RPL14, RPL23, RPL23A, RPL3, RPL32

Column: 41477_2023_1407_MOESM3_ESM.xlsx-Supplementary_Table_8-Unnamed_2; 41477_2023_1407_MOESM3_ESM.xlsx-Supplementary_Table_8-Unnamed_7
Caption: The Sol Genomics Network (SGN) database**2**  Supplementary Tables 2–10
Genes (9): RPL41, RPL7A, RPL30, RPL19, RPL8, RPL37A, RPL24, RPL23, RPL11

Column: 41477_2023_1407_MOESM3_ESM.xlsx-Supplementary_Table_8-Unnamed_4; 41477_2023_1407_MOESM3_ESM.xlsx-Supplementary_Table_8-Unnamed_9
Caption: The Sol Genomics Network (SGN) database**2**  Supplementary Tables 2–10
Genes (7): RPS11, RPS13, RPS8, RPS7, RPS3A, RPS18, RPS15
